Paper: PMC9159481
Source: Rummagene, which extracts columns of genes from supplementary tables. Genes are given as human symbols even where the study used another organism, and not in the table's order.

Column: IJB-8-2-544.nxml--Primer
Caption: **Table 1**  Sequences of primers used in this studyGAPDHMETTL3WTAPALKBH5RUNX2OPNBSPCOL1
Genes (7): ALKBH5 GAPDH IBSP METTL3 RUNX2 SPP1 WTAP
